Paper: PMC9022121
Source: Rummagene, which extracts columns of genes from supplementary tables. Genes are given as human symbols even where the study used another organism, and not in the table's order.

Column: Table_1.xlsx-Table_S1-Table_S1
Caption: DNA methylation sites between patients with highest (cluster A) and lowest (cluster C) stemness (**Table S3**)  Identification of differential DNA methylation sites between patients with highest (Cluster A) and lowest (Cluster C) stemness  Click here for additional data file
Genes (64): DCTPP1, TOMM34, RNF8, MCM10, HAS2, HMGB3, DVL1, PAK1IP1, RUVBL2, SNRPC, BCL2L12, CD59, CTH, PFKFB4, AK2, CCNF, SFPQ, PPIH, CSNK2B, TIMM8A, RECQL4, ILF2, ENO1, KHDRBS1, WDR4, GLO1, NTAQ1, TPI1, RAD54L, TMEM97, PGM1, TOMM40, PLCXD1, NOC2L, NT5DC2, RCC1, IGF2BP3, SLC2A1, ERRFI1, ATAD3B, PGK1, EIF2S2, POLD1, COCH, LMNB2, MAD2L2, AURKB, PFN2, ISCU, DAZAP1, SUV39H2, MRPL37, SERPING1, TUBB, POP1, KDM1A, SNRPD1, CDC25A, TARDBP, MYBL2, POLD2, SAPCD2, PTBP1, TCF3

Column: Table_1.xlsx-Table_S2-Table_S2
Genes (149): SCRG1, BUB1B, PLN, ALDH1A1, KIF4A, SMOC2, IRAG1, SACK1D, CA9, SERPING1, E2F7, FXYD1, MYH11, TTK, MKI67, SCARA5, S100A2, AIF1L, PBK, KIFC1, NEK2, TK1, ADH1B, OLFML1, UBE2T, NUF2, DEPDC1, KIF18B, KIF20A, HMMR, APOD, NCAPH, MFAP5, OIP5, FABP4, CPXM2, RRM2, SPP1, RBP7, PSRC1, RUNX2, KIF23, CDCA8, CDCA3, IL33, HJURP, SYNPO2, DLGAP5, C7, FMOD, UHRF1, MAD2L1, PRC1, LMOD1, PLA2G2A, TROAP, CEP55, TAGLN, RSPO3, CDK1, MMP9, TMEM158, CCNB1, ANGPTL1, MFAP4, CDCA2, MAOB, KIF2C, CCDC69, ASPM, BUB1, MME, IGF1, SLC2A1, AOC3, ADAM12, CLU, TRIP13, CDC45, TPSAB1, NUSAP1, SPC25, UBE2C, PRELP, CDC20, GINS1, CCNA2, ITIH5, RAD54L, CENPF, STEAP4, TPX2, MMP1, PDK4, UBE2S, PPP1R12B, AURKB, CKAP2L, ASPA, ABCA8, PGM5, APOBEC3B, KIF14, CHRDL1, NCAPG, KIF18A, MMP13, CKS2, BIRC5, HS3ST3A1, SPAG5, GPX3, ZWINT, CCL19, FOXM1, MGP, AURKA, TACC3, ESPL1, MELK, BTG2, TMT1A, KIF15, CENPE, FBLN5, KIF11, PTTG1, TPSB2, CXCL14, TOP2A, CDCA5, SHCBP1, MAGEA6, RARRES1, ANLN, CPA3, C3, GGH, ANK2, ITM2A, CRYAB, PLK1, CILP, CDKN3, COL14A1, ACKR1, FOSL1, CCNB2, CNN1
